Paper: PMC4046688
Source: Rummagene, which extracts columns of genes from supplementary tables. Genes are given as human symbols even where the study used another organism, and not in the table's order.

Column: 12864_2013_5565_MOESM2_ESM.xlsx-Hoja1-Unnamed_7
Caption: according to the previous GWAS, pleiotropic pTAS regions. These regions corresponded to the intervals 81.**2**  Additional file 2: Table S2: Chromosomal Regions with TAS affecting gene expression in longissimus dorsi (nominal P-value <0.005). (XLSX 19 KB)
Genes (85): SPTLC2, ATP8B1, IRS2, SOAT1, GPAT4, ELOVL6, PROX1, CACNA1B, KMT2E, PDSS2, KIT, NAPEPLD, ALDH1A2, ATP11B, CDKN1A, ADCY10, PDPN, GDF1, PRKAB2, BAG3, FOXO1, LIPE, RUNX1, CEBPD, LDLR, PHYH, GNAI1, ASAH1, NCOA1, RGS2, COL5A3, NUDT7, FDFT1, PON3, GAMT, ME1, CXCL14, AEBP1, ABCG2, FABP4, IL4R, SMAD2, PTGIS, ITPRID2, JAZF1, SLC4A4, CYCS, NR4A2, BCL2, SERPINF1, LPIN1, SOX8, PHKA1, COL21A1, ANGPTL2, ACADL, SLC4A5, BGLAP, GAPVD1, ESR1, MGST2, VCAM1, GCDH, SLC1A3, LIPG, INSIG1, COQ2, RARB, PECR, CREM, SOD2, CREB1, HSD17B2, PTX3, ACOT1, CYP3A4, MAPK1, STX12, QKI, LPCAT3, CTSS, RDH16, ADAM12, IL33, SC5D

Column: 12864_2013_5565_MOESM1_ESM.xlsx-Hoja1-Unnamed_5
Caption: tissues with fatty acid composition data. The analyzed regions corresponded to the intervals of 80–**1**  Additional file 1: Table S1: Significant eQTL (nominal P-value <0.005) for longissimus dorsi. (XLSX 10 KB)
Genes (11): SEC13, SGMS1, MGST2, PTPN11, ELOVL6, THRB, DPP4, RUNX1, BGLAP, PNPLA4, PTGR2
